Gene lists read by software from the paper's tables and supplementary files (Rummagene). Names were converted to human gene symbols, whatever the organism studied; row order is not kept.

Genes (8): ZNF398 HTR1E RPS29 ID1 RPS5 ANXA2 RPS26 RPS27
Column: jmir-v27-e71548-s004.pdf-3-Unnamed_0

Paper: PMC12617965
